Paper: PMC11490913
Source: Rummagene, which extracts columns of genes from supplementary tables. Genes are given as human symbols even where the study used another organism, and not in the table's order.

Column: mmc1.xlsx-Means_for_Dendograms-gene_name
Genes (776): ABL1, ACAA1, ACHE, ACIN1, ACTN1, ACVRL1, ADAM10, ADCY5, ADCY8, ADCY9, ADCYAP1, ADORA1, ADORA2A, ADRA2A, ADRB2, AGER, AIF1, AKT1, AKT1S1, AKT2, AKT3, ALDH1L1, AMIGO1, AMPH, ANG, ANGPT2, AP1S1, AP2A2, AP2B1, AP3M2, AP3S1, AP4S1, APAF1, APC, APOE, APP, AQP4, ARC, ARHGAP44, ARHGEF10, ARRB2, ARSA, ATCAY, ATF4, ATF6, ATG5, ATM, ATP13A2, ATP2B3, ATP6V0C, ATP6V0D1, ATP6V0E1, ATP6V0E2, ATP6V1A, ATP6V1D, ATP6V1E1, ATP6V1G2, ATP6V1H, ATP7A, ATP8A2, ATRN, ATXN2, ATXN3, ATXN7, AVP, B4GALT6, BACE1, BAD, BAX, BCAS1, BCAS2, BCHE, BCL2, BCL2L1, BDNF, BECN1, BID, BNIP3, BRMS1L, C3, C5, C6, C9orf72, CA2, CAB39, CACNA1A, CACNA1B, CACNA1C, CACNA1D, CACNA1F, CACNA1S, CACNB2, CACNB4, CADM3, CADPS, CALB1, CALB2, CALM1, CALML5, CAMK2B, CAMK2D, CAMK2G, CAMK4, CASP1, CASP3, CASP6, CASP7, CASP8, CASP9, CAST, CCK, CCL2, CCL5, CCND1, CCNH, CCR2, CCR5, CCS, CD14, CD163, CD274, CD33, CD34, CD36, CD38, CD4, CD40, CD44, CD68, CD69, CD84, CD8A, CD9, CDC27, CDC40, CDK2, CDK5, CDK5R1, CDK5RAP3, CDK7, CDKN1A, CDS1, CERS1, CERS2, CERS4, CERS6, CHAT, CHD4, CHL1, CHMP2B, CHRM5, CHRNA7, CHRNB2, CLDN15, CLDN5, CLN3, CLN8, CLU, CNKSR2, CNR1, CNTF, CNTN1, CNTN4, CNTNAP1, CNTNAP2, COL4A1, COL4A2, CP, CPLX1, CPT1B, CR1, CREB1, CREBBP, CRH, CRTC2, CSF1, CSF1R, CSF2RB, CSPG4, CTNNB1, CTNS, CTSE, CUL1, CUL2, CUL3, CX3CL1, CX3CR1, CXCL10, CXCL11, CXCL12, CXCL16, CXCR4, CXXC1, CYBB, CYCS, CYP4X1, DAGLA, DBH, DCX, DDC, DDIT3, DDX23, DES, DGKB, DGKE, DLAT, DLD, DLG3, DLG4, DLGAP1, DLL4, DLX1, DLX2, DNAH1, DNAJA2, DNM1L, DNM2, DOT1L, DRD1, DRD2, DRD4, DRD5, EFNA1, EFNA5, EFNB3, EFR3A, EGF, EGFL7, EGFR, EGR1, EGR2, EHMT1, EIF2S1, EMCN, EMP2, ENG, ENTPD2, ENTPD4, EP300, EPHA2, EPHA3, EPHA4, EPHA5, EPHA6, EPHA7, EPO, ERBB3, ERG, ERLEC1, ESAM, EZH1, EZH2, F2, FA2H, FAS, FASLG, FGF12, FGF14, FGF2, FLT1, FLT4, FMR1, FN1, FOS, FOXP3, FRMPD4, FUS, FXN, FYN, GAA, GABRA1, GABRA4, GABRB2, GABRB3, GABRG2, GABRP, GABRR1, GABRR3, GAD1, GAD2, GAL3ST1, GALC, GATA2, GBA1, GDNF, GDPD2, GFAP, GFPT1, GGA1, GGT1, GJB1, GLRB, GLS, GNAI1, GNAI2, GNAI3, GNAO1, GNAQ, GNB5, GNG2, GNGT1, GNPTAB, GNPTG, GPD1L, GPR37, GPR4, GPR84, GPRASP1, GRIA1, GRIA2, GRIA3, GRIA4, GRIK2, GRIN1, GRIN2A, GRIN2B, GRIN2C, GRIN2D, GRIN3B, GRM1, GRM2, GRM5, GRM8, GRN, GSK3B, GSN, GSR, GSS, GSTP1, GTF2A1, GTF2B, GTF2H1, GTF2H3, GTF2IRD1, GUCY1B1, GUSB, HAP1, HCN1, HDAC1, HDAC2, HDAC6, HDAC7, HEXB, HGF, HIF1A, HLA-DRA, HMGB1, HMOX1, HNRNPM, HOMER1, HPGDS, HRAS, HSPA6, HSPB1, HTR1A, HTR5A, HTRA2, HTT, HYCC1, ICAM1, ICAM2, IDE, IDH1, IGF1, IGF1R, IKBKB, IL10, IL10RA, IL10RB, IL13RA1, IL15, IL15RA, IL1A, IL1B, IL1R1, IL2RG, IL4R, IL6, IL6R, INA, INHBB, INPP4A, INPP5F, INS, INSR, IPCEF1, IRF1, IRF7, IRF8, ISLR2, ITGA5, ITGA7, ITGAL, ITGAM, ITGAX, ITPR1, ITPR2, ITPR3, JAM3, JUN, KATNA1, KCNA1, KCNB1, KCNJ10, KEAP1, KEL, KIF3A, KLK6, KRAS, L1CAM, LAMA2, LAMB2, LAMP1, LCLAT1, LDHC, LIF, LMNA, LOX, LPAR1, LPO, LRP1, LRRC25, LRRC4, LRRK2, LSM2, LSM7, LSR, LTBR, LYPLA1, MAG, MAGEE1, MAL, MAN2B1, MAP2, MAP2K1, MAP2K2, MAPK1, MAPK10, MAPK3, MAPK8, MAPK9, MAPKAPK2, MAPT, MARCO, MBP, MEAF6, MECP2, MFN2, MGMT, MMP12, MMP14, MMP16, MMP19, MMP2, MMP24, MMP9, MMRN2, MNAT1, MOG, MPZ, MSN, MTA1, MTA2, MTHFR, MTOR, MUTYH, MYC, MYCT1, MYD88, MYH10, MYORG, MYRF, NAGLU, NAPSA, NCAM1, NCF1, NEFH, NEFL, NEGR1, NELFA, NELL2, NEO1, NES, NF1, NFE2L2, NFKBIA, NFKBIB, NGF, NGFR, NINJ2, NKX6-2, NLGN4X, NLRP3, NMB, NME5, NMNAT2, NOL3, NOS1, NOS2, NOS3, NOSTRIN, NOTCH1, NOTCH3, NOTCH4, NOVA1, NPAS4, NPC1, NPC2, NPTN, NPY, NQO1, NR4A2, NRG1, NRXN1, NSF, NTF3, NTNG1, NTRK1, NTS, NUCLEOLIN, NWD1, OLFM3, OLIG2, OPA1, OPTN, OSMR, OXR1, P2RX4, P2RX7, P2RY12, PAH, PAK1, PALM, PARK7, PARP1, PCNA, PCSK2, PDE1B, PDE4D, PDGFRB, PDPK1, PECAM1, PFN1, PGAM1, PGK1, PHF19, PHF2, PHF21A, PIK3CA, PIK3CB, PIK3R1, PINK1, PKN1, PLA2G2A, PLA2G2E, PLA2G2F, PLA2G4A, PLA2G4B, PLA2G4C, PLA2G4D, PLA2G4E, PLA2G4F, PLA2G6, PLAAT3, PLCB1, PLCB2, PLCB3, PLCB4, PLCL2, PLEKHO2, PLLP, PLS1, PLXNB3, PLXNC1, PMP22, PNKD, POLR1F, POLR2B, POLR2H, POLR2J, POLR2K, POLR2L, PPARGC1A, PPM1L, PPP2CA, PPP2R5C, PPP2R5E, PPP3CA, PPP3CB, PPP3CC, PPT1, PQBP1, PRF1, PRKAA2, PRKACA, PRKACB, PRKACG, PRKCA, PRKCB, PRKCE, PRKCG, PRKCQ, PRKCSH, PRKN, PRL, PRNP, PRPF3, PRPF31, PSEN1, PSEN2, PSMB8, PSMB9, PTDSS1, PTDSS2, PTEN, PTGS2, PTPRN2, PTPRR, PVALB, PYCARD, RAB2A, RAB3A, RAB3C, RAC1, RAD23B, RAF1, RAN, RAPGEF2, RASGRP1, RDX, RELA, RET, RHOA, RIMS1, RING1, RIT2, RRAS, RTN4, RYR1, RYR2, RYR3, S100A8, S100A9, S100B, SART1, SCAMP2, SCN1A, SCN2A, SEC23A, SERPINB6, SF3A2, SF3B2, SF3B4, SGPL1, SH3TC2, SHANK2, SHH, SIRT1, SIRT2, SIRT7, SLA, SLC11A1, SLC12A5, SLC17A6, SLC18A2, SLC18A3, SLC1A1, SLC1A2, SLC2A1, SLC32A1, SLC4A10, SLC6A3, SLC6A4, SLC8A1, SLC9A6, SLU7, SMN1, SMPD4, SMYD1, SNAP91, SNCA, SNCAIP, SNCB, SNRPA, SOD1, SOD2, SORCS3, SORL1, SOX10, SOX9, SP1, SP100, SPAST, SPI1, SPTBN2, SQSTM1, SRC, SRI, SRSF4, STAB1, STAMBPL1, STAT1, STAT3, STX1A, STX1B, STX2, SUCLA2, SYNJ1, SYT1, SYT13, SYT4, SYT7, TAF10, TAF4, TAF4B, TAF6L, TAF9, TARDBP, TBP, TBPL1, TBR1, TCERG1, TCIRG1, TENM2, TF, TFAM, TGFB1, TGFBR2, TH, THY1, TIE1, TLR2, TLR4, TMEM119, TNC, TNF, TNFRSF10A, TNFRSF10B, TNFRSF10D, TNFRSF11B, TNFRSF12A, TNFRSF1A, TNFRSF1B, TNR, TOR1A, TP53, TPM1, TRADD, TREM1, TREM2, TRIM28, TRIM37, TRPM2, TRPV1, TSPO, TXNL1, U2AF2, UBE2K, UBE2N, UBE3A, UBQLN1, UCHL1, UGCG, UGT8, UNC13A, USP21, USP30, VCP, VEGFA, VIP, WFS1, XAB2, XBP1, XIAP, XK, ZNF24

Column: mmc1.xlsx-TF_usage_rank-Unnamed_1
Genes (101): ARID5A, ASCL2, ASH1L, ATF2, ATF3, ATF7, BACH1, BATF, BATF2, BATF3, BMAL1, CEBPB, CREB1, CREB3, CREBL2, DDIT3, ELK1, EOMES, ESR1, ETV6, FOS, FOSL2, FOXJ2, FOXP3, GATA2, GATAD2B, GFI1, GLYR1, HBP1, HIF3A, HIVEP2, HLX, HMBOX1, IKZF1, IKZF3, IRF1, IRF3, IRF9, JAZF1, KLF11, KLF2, MAX, MBD6, MEIS1, MXI1, NFATC2, NFATC3, NFE2L2, NFIA, NFKB2, NR1H2, NR1H3, PKNOX1, PLSCR1, PPARA, PPARD, PRDM1, RAG1, RELA, RELB, RORA, RORC, RUNX3, SAFB2, SCML4, SNAI3, SP1, SP110, SP140, SP140L, SPIB, STAT3, STAT4, STAT5B, TBX21, TCF7, TF, TFE3, THAP11, TP53, TRAFD1, TSHZ1, TSHZ3, UBP1, XPA, ZBTB1, ZEB2, ZNF101, ZNF177, ZNF267, ZNF394, ZNF506, ZNF600, ZNF639, ZNF644, ZNF683, ZNF704, ZNF727, ZNF775, ZNF80, ZNF831

Column: mmc1.xlsx-Genes_affected_by_COMT-SART1
Genes (54): ABAT, ABL1, ADAM10, ADRB2, AKT3, AP2B1, ATM, ATP6V0C, ATXN3, BAX, BCL2L1, BECN1, CAB39, CAMK2G, CAST, CCL5, CD36, CD8A, CD9, CDK2, CREBBP, DDIT3, DGKE, DNAH1, DOT1L, HDAC6, HNRNPM, IDH1, IL10RA, IL15RA, IL4R, INPP5F, IRF1, ITGAX, ITPR1, KEAP1, MFN2, NPC1, P2RX7, PHF2, PHF21A, POLR2J, PRF1, PRKACB, PSMB9, PTDSS2, RASGRP1, RTN4, SIRT2, STX2, TNFRSF1A, TREM1, VCP, VEGFA

Column: mmc2.docx-2-TF
Genes (20): ARID5A, ATF2, BATF, CREB1, FOSL2, GATA2, IKZF3, NFATC2, NFATC3, PKNOX1, RELA, RELB, RUNX3, SCML4, STAT4, TBX21, TP53, TRAFD1, UBP1, ZNF177
